Gene lists read by software from the paper's tables and supplementary files (Rummagene). Names were converted to human gene symbols, whatever the organism studied; row order is not kept.

Genes (8): ATXN3, OTUD6B, OTUD7A, USP15, USP18, USP27X, USP45, USP9X
Column: v1.xml-Table_1-DUB_Class

Genes (6): AR, ATXN3, OTUD5, STAMBP, UCHL1, USP7
Column: v1.xml-Table_1-Gene

Genes (15): CYLD, EIF3F, OTUB1, OTUD7B, OTULIN, UCHL5, USP11, USP14, USP16, USP20, USP30, USP33, USP4, USP46, USP8
Column: v1.xml-Table_2-DUB_Class

Genes (5): ALG13, AR, PRPF8, UCHL3, USP1
Column: v1.xml-Table_2-Gene

Paper: PMC10084722
